Paper: PMC5596578
Gene lists read by software from the paper's tables and supplementary files (Rummagene). Names were converted to human gene symbols, whatever the organism studied; row order is not kept.

Column: cddis2017395x5.xls-enrichment_data-Unnamed_2
Caption: Click here for additional data file
Genes (160): CLEC4M CAMK2B NR4A1 SDR42E1 RFPL1 SSX3 ATAD5 ITLN1 CYP2B6 ACKR5 SGO2 CLTRN GPD1 RSPO3 POLQ PTH1R NUF2 SLITRK6 CYP4A11 BUB1 TPPP2 HJURP CKAP2L HAO2 CYP2C19 NCAPH SMIM24 CFP DLL4 ANGPTL6 CENPA ITGAD DEFA3 TRIM3 KIF24 PHYHD1 COLEC12 IP6K3 MMS22L SEMA3A CYP1A2 RBM24 RAMP3 BDH2 FCN3 ESM1 CSGALNACT1 NUDT10 CFHR5 ANGPT2 SLC17A2 PTX3 DBH VIPR1 KIF18A ATRNL1 LCAT ISX PCK1 SLC36A4 LY6E GRIA3 LIFR CCL14 ANLN SEZ6L KLKB1 CETP FCN1 MARCO CDHR2 FCGR2B ECM1 SPINK5 TSPAN7 CENPI SMAD6 IL13RA2 ACE2 TTK GDF2 SSX7 SSX4B DHRS2 CLEC3B MVD CLEC1B CCNA2 FCN2 CYP2C9 SEC14L3 CLRN3 SLC3A1 GHR GSTA2 VCX3A TREML1 BBS9 PSMD9 MME ECT2 ARHGAP28 CCL23 IGFALS MTFR2 GSPT1 CYP26A1 WNT2 GCGR HBS1L GABRE GMPR TIMD4 ELMO3 MAGEA2B STAB2 ESCO2 SLC39A5 RHOXF2 SPDYA FEZ1 ZNF681 GALNT14 SKA1 BMPER SERPINA7 EHD3 CXCL12 IGF2 CDH16 NEK2 OIT3 CLEC4G CXCL14 CD209 CCBE1 KIF18B MCM10 DNASE1L3 AKR1D1 PDE6A TMPRSS6 CD5L ST6GALNAC1 ARHGAP11A ZG16 AK9 NUSAP1 WFDC10B COLEC10 PDE2A SUSD4 NETO2 CRHBP ERCC6L DIPK2B CRTAC1 CNDP1 CENPO PLK4
